Paper: PMC9243363 (part 2 of 2)
Gene lists read by software from the paper's tables and supplementary files (Rummagene). Names were converted to human gene symbols, whatever the organism studied; row order is not kept.

Column: Table_3.xlsx-del_2-1q42_13
Caption: Click here for additional data file
Genes (160): TAF1A, CAPN9, CHRM3, COQ8A, RHOU, PARP1, CENPF, JMJD4, PTPN14, SUSD4, IARS2, OPN3, ESRRG, BROX, MARK1, EPRS1, NEK2, RAB4A, OBSCN, NVL, TAF5L, CNIH4, GGPS1, FSAF1, GPATCH2, STUM, CHML, DTL, CCDC185, ERO1B, KMO, TRIM17, ZNF678, FBXO28, MIA3, BPNT1, RRP15, GREM2, TRIM11, ENAH, RD3, TARBP1, KCNK1, TGFB2, LPGAT1, HHIPL2, ZP4, ITPKB, DEGS1, ARID4B, TOMM20, VASH2, CNIH3, USH2A, GNPAT, NENF, IBA57, C1orf115, GNG4, PRSS38, SPATA45, TSNAX, SRP9, ACTA1, MAP10, SDE2, HEATR1, SIPA1L2, COG2, H3-3A, EPHX1, FLVCR1, SLC30A1, RPS6KC1, DISP1, EDARADD, LEFTY2, H2AC25, B3GALNT2, ATF3, GJC2, MIXL1, GPR137B, SMYD2, H3-4, FH, CAPN2, LGALS8, PACC1, RNF187, SPRTN, SLC30A10, PPP2R5A, ANGEL2, TRAF5, ACTN2, CAPN8, RGS7, FAM177B, EXOC8, RYR2, TMEM63A, C1orf35, C1orf198, ARV1, KCNK2, NUP133, NID1, GALNT2, LIN9, GARIN4, WDR26, TTC13, FAM89A, IRF2BP2, WNT3A, AIDA, PYCR2, TLR5, NTPCR, RAB3GAP2, LYPLAL1, LBR, TBCE, MTR, DUSP10, INTS7, WNT9A, ARF1, PROX1, NSL1, DNAH14, TP53BP2, ACBD3, ABCB10, TRIM67, FMN2, PSEN2, AGT, GUK1, SLC35F3, TATDN3, PGBD5, H2BC26, LEFTY1, DISC1, CDC42BPA, PCNX2, SNAP47, EGLN1, BATF3, KCTD3, COA6, HLX, SPATA17, CCSAP, LYST, MRPL55, URB2, RBM34

Column: Table_3.xlsx-del_2-8p11_21
Caption: Click here for additional data file
Genes (22): IDO2, ANK1, SLC20A2, DKK4, CHRNB3, VDAC3, CHRNA6, PLAT, SMIM19, THAP1, IDO1, TCIM, POLB, GOLGA7, GPAT4, SFRP1, NKX6-3, AP3M2, KAT6A, ZMAT4, IKBKB, GINS4

Column: Table_3.xlsx-amp_3-7p15_3
Caption: Click here for additional data file
Genes (24): HOXA1, HOXA9, HOXA13, CYCS, NPY, HOXA11, SKAP2, SNX10, CBX3, HOXA3, HNRNPA2B1, HOXA2, EVX1, OSBPL3, HOXA6, SPMIP4, HOXA5, HOXA10, HOXA7, NFE2L3, STK31, GSDME, NPVF, HOXA4

Column: Table_3.xlsx-amp_3-8q22_3
Caption: Click here for additional data file
Genes (13): SPAG1, VPS13B, FBXO43, YWHAZ, ZNF706, GRHL2, RNF19A, ANKRD46, COX6C, POLR2K, RGS22, PABPC1, SNX31

Column: Table_3.xlsx-amp_3-11q13_3
Caption: Click here for additional data file
Genes (7): CTTN, FADD, ANO1, SHANK2, PPFIA1, FGF4, FGF3

Column: Table_3.xlsx-amp_3-13q12_11
Caption: Click here for additional data file
Genes (19): GJB2, MICU2, IFT88, GJB6, ZMYM2, CRYL1, GJA3, IL17D, XPO4, MPHOSPH8, MRPL57, ZMYM5, PSPC1, ZDHHC20, EEF1AKMT1, TPTE2, SKA3, LATS2, SAP18

Column: Table_3.xlsx-amp_3-16q12_1
Caption: Click here for additional data file
Genes (6): ZNF423, TENT4B, C16orf78, HEATR3, CBLN1, CNEP1R1

Column: Table_3.xlsx-amp_3-3q26_32
Caption: Click here for additional data file
Genes (15): PEX5L, KCNMB2, NDUFB5, ACTL6A, GNB4, ZMAT3, ZNF639, MRPL47, KCNMB3, PIK3CA, MFN1, TTC14, USP13, TBL1XR1, CCDC39

Column: Table_3.xlsx-amp_3-7q21_11
Caption: Click here for additional data file
Genes (250): ZKSCAN1, GPC2, CCL26, ZNF3, DTX2, EIF4H, SAMD9L, POP7, CLDN3, DMTF1, SEMA3A, LIMK1, ZAN, GNAT3, ABHD11, MBLAC1, GSAP, PCOLCE, TAF6, CYP51A1, BHLHA15, MAGI2, TRAPPC14, CCDC146, MYL10, VPS37D, TMEM60, MDH2, LRWD1, COL26A1, ZCWPW1, BUD23, CDK14, SPDYE2B, MOGAT3, YWHAG, EPO, PEX1, LMTK2, HGF, ZNF789, ORAI2, CLDN15, IFT22, RFC2, STAG3, ARMC10, PILRB, ARPC1B, ZBED8L, CD36, SPACDR, ZSCAN25, FBXO24, POM121C, SERPINE1, ACHE, BUD31, PCLO, SLC25A40, STEAP2, CNPY4, POLR2J2, LAT2, PSMC2, CROT, CASD1, PHTF2, SAMD9, TRIM74, LRRD1, TEX47, ZNF804B, PRKRIP1, ELAPOR2, CLDN4, CYP3A4, ABCB1, STYXL1, NSUN5, RSBN1L, ZP3, TRRAP, GALNT17, UFSP1, NPTX2, SPDYE8, GIGYF1, PON1, DNAJC2, SEMA3D, RELN, PTCD1, HIP1, BAIAP2L1, TRIM56, RCC1L, SH2B2, CASTOR2, ZNHIT1, ANKIB1, GTF2IRD2, GATAD1, MOSPD3, AGFG2, POR, AKAP9, RHBDD2, GRM3, BRI3, RBM48, GNAI1, FBXL13, TFR2, MUC12, DLX6, HEPACAM2, CALN1, PMPCB, FAM185A, DBF4, RUNDC3B, TAC1, SLC26A5, BCL7B, CFAP69, MCM7, CLIP2, UPK3BL1, DYNC1I1, CCL24, TMEM130, PON3, LRRC17, SRI, ASNS, ELN, POLR2J3, COPS6, GJC3, PDK4, CALCR, PTPN12, KPNA7, GTPBP10, CPSF4, BET1, STX1A, CYP3A5, STEAP4, NYAP1, TECPR1, SDHAF3, PEG10, SPDYE3, ARPC1A, EPHB4, GTF2I, ATP5MF, FAM133B, PDAP1, SAP25, SRRT, NAT16, MUC17, DLX5, PON2, SGCE, SPDYE6, FZD9, COL1A2, TRIM50, ALKBH4, GTF2IRD1, FGL2, NCF1, LRCH4, TMEM243, POLR2J, FIS1, CYP3A7-CYP3A51P, ZSCAN21, PLOD3, FZD1, VGF, SEMA3C, ABCB4, CDK6, STEAP1, TBL2, TRIP6, CYP3A43, POM121, BAZ1B, CYP3A7, MEPCE, SEMA3E, CUX1, CACNA2D1, KRIT1, SLC25A13, SMURF1, CLDN12, ZNF394, TSC22D4, ADAM22, GNG11, ZKSCAN5, MTERF1, LAMTOR4, GAL3ST4, AP1S1, PPP1R9A, AP4M1, SSC4D, ZNF655, ASB4, TRIM4, OCM2, DNAJC30, AZGP1, UPK3B, ORC5, GNGT1, AUTS2, TMEM120A, TMEM270, PPP1R35, METTL27, PILRA, ATP5MF-PTCD1, RASA4, PVRIG, SPDYE2, MLXIPL, POMZP3, VPS50, SLC12A9, GTF2IRD2B, NAPEPLD, ACTL6B, OR2AE1, TFPI2, SPDYE5, TRIM73, HSPB1, FKBP6, TYW1B, SRRM3, GNB2

Column: Table_3.xlsx-amp_3-17q25_3
Caption: Click here for additional data file
Genes (18): CYBC1, RAB40B, FN3KRP, TBCD, NARF, METRNL, ZNF750, FN3K, QTGAL, SECTM1, WDR45B, TEX19, CSNK1D, HEXD, FOXK2, OGFOD3, CD7, UTS2R

Column: Table_3.xlsx-amp_3-1q21_3
Caption: Click here for additional data file
Genes (73): THBS3, ENTREP3, SHC1, KRTCAP2, EFNA3, SHE, CHTOP, ADAM15, DCST1, PKLR, S100A6, LENEP, CHRNB2, ILF2, PMVK, TRIM46, INTS3, S100A7A, CFAP141, ATP8B2, PGLYRP4, CREB3L4, RAB13, DENND4B, EFNA1, ADAR, DCST2, HCN3, S100A7, PYGO2, CKS1B, UBAP2L, SLC50A1, S100A8, TDRD10, KCNN3, MTX1, SCAMP3, S100A4, HAX1, TPM3, S100A9, SLC27A3, S100A3, UBE2Q1, CRTC2, MUC1, SLC39A1, FLAD1, JTB, DPM3, S100A13, S100A12, S100A2, FDPS, S100A1, RPS27, AQP10, PGLYRP3, PBXIP1, GBA1, SNAPIN, EFNA4, GATAD2B, CLK2, LTAP1, IL6R, S100A5, ZBTB7B, NPR1, NUP210L, S100A16, S100A14

Column: Table_3.xlsx-amp_3-7q34
Caption: Click here for additional data file
Genes (25): BRAF, PRSS37, TAS2R3, CLEC2L, DENND2A, KLRG2, IFT56, MRPS33, WEE2, TAS2R5, TBXAS1, ADCK2, TAS2R4, MKRN1, HIPK2, KDM7A, RAB19, AGK, PARP12, SLC37A3, UBN2, NDUFB2, DENND11, SSBP1, LUC7L2

Column: Table_3.xlsx-del_3-13q14_13
Caption: Click here for additional data file
Genes (90): FOXO1, EBPL, CAB39L, GPALPP1, RGCC, LRCH1, ELF1, TSC22D1, HNRNPA1L2, ALG11, VWA8, SUCLA2, STOML3, UTP14C, COG6, PCDH8, EPSTI1, MED4, FAM124A, KCTD4, RUBCNL, AKAP11, MLNR, LHFPL6, SERP2, NUFIP1, CPB2, DNAJC15, GTF2F2, KBTBD6, SLC25A15, PROSER1, TPT1, ERICH6B, LACC1, VPS36, NAA16, KBTBD7, ARL11, DHRS12, NEK5, CNMD, NHLRC3, MTRF1, RCBTB2, MRPS31, PHF11, ZC3H13, NUDT15, RB1, SIAH3, KPNA3, TRIM13, DGKH, FREM2, DLEU7, LPAR6, SLC25A30, TNFSF11, KCNRG, TTL, ITM2B, WDFY2, ATP7B, SUGT1, ESD, CDADC1, SPRYD7, WBP4, UFM1, HTR2A, NEK3, RNASEH2B, LCP1, SETDB2, TMEM272, RCBTB1, CCDC122, THSD1, COG3, FAM216B, INTS6, CKAP2, CBY2, SERPINE3, OLFM4, CYSLTR2, CCDC70, ENOX1, FNDC3A

Column: Table_3.xlsx-del_3-17p13_1
Caption: Click here for additional data file
Genes (53): TP53, NEURL4, SPEM1, EIF5A, KDM6B, DNAH2, TMEM256, DLG4, POLR2A, KCTD11, TMEM102, TNK1, SPEM2, EIF4A1, SLC35G6, ZBTB4, SLC2A4, NAA38, ASGR1, TRAPPC1, ELP5, SHBG, TNFSF12, SENP3, MPDU1, TMEM95, EFNB3, FGF11, ACAP1, PHF23, ACADVL, GPS2, CD68, CHD3, TMEM88, SAT2, FXR2, CNTROB, WRAP53, DVL2, CTDNEP1, YBX2, NLGN2, TNFSF13, GABARAP, ATP1B2, CYB5D1, CLDN7, PLSCR3, CHRNB1, KCNAB3, TNFSF12-TNFSF13, SOX15

Column: Table_3.xlsx-del_3-21q22_3; Table_3.xlsx-del_3-21q22_2
Caption: Click here for additional data file
Genes (18): MX1, TMPRSS2, KCNJ15, DSCAM, FAM3B, BACE2, ETS2, ERG, GET1, IGSF5, B3GALT5, PCP4, PSMG1, BRWD1, MX2, LCA5L, HMGN1, SH3BGR

Column: Table_3.xlsx-del_3-16q24_2
Caption: Click here for additional data file
Genes (55): ACSF3, CTU2, KLHDC4, DBNDD1, CPNE7, ZFPM1, JPH3, ZCCHC14, RNF166, DPEP1, FANCA, FOXF1, CYBA, CBFA2T3, CDK10, TUBB3, SNAI3, SLC22A31, SLC7A5, CDT1, IRF8, PRDM7, FOXC2, APRT, CA5A, C16orf95, MTHFSD, PIEZO1, SPIRE2, DEF8, TRAPPC2L, PABPN1L, TCF25, IL17C, ZC3H18, COX4I1, ZNF469, VPS9D1, FBXO31, ANKRD11, MC1R, ZNF778, CDH15, ZNF276, SPG7, SPATA2L, MVD, CHMP1A, BANP, FOXL1, MAP1LC3B, SPATA33, GALNS, RPL13, DRC4

Column: Table_3.xlsx-del_3-5q21_1
Caption: Click here for additional data file
Genes (11): ST8SIA4, ERAP2, SLCO4C1, FAM174A, ERAP1, CAST, RIOK2, LIX1, CHD1, LNPEP, RGMB

Column: Table_3.xlsx-del_3-2q22_1
Caption: Click here for additional data file
Genes (66): PROC, ACMSD, KYNU, GYPC, VMA22, BIN1, PTPN18, MCM6, ERCC3, MYO7B, SFT2D3, DARS1, RAB3GAP1, GPR39, CCDC74A, LYPD1, QTMAN, LRP1B, SMPD4, TSN, FAM168B, RAB6C, LCT, THSD7B, POTEF, HS6ST1, MGAT5, MAP3K2, AMMECR1L, WDR33, TMEM163, CNTNAP5, RAB6D, SPOPL, ANKRD30BL, GPR17, R3HDM1, NXPH2, POLR2D, ARHGAP15, POTEE, UGGT1, CFC1B, CYP27C1, IWS1, ZRANB3, TUBA3E, MZT2B, CCDC74B, CCNT2, MAP3K19, AMER3, HNMT, UBXN4, LIMS2, ARHGEF4, ZEB2, TUBA3D, GPR148, MZT2A, PLEKHB2, CFC1, IMP4, CXCR4, NCKAP5, SAP130

Column: Table_3.xlsx-del_3-8p21_2
Caption: Click here for additional data file
Genes (72): DPYSL2, NUGGC, BMP1, KCTD9, C8orf58, NEFL, TRIM35, SH2D4A, LGI3, SFTPC, PPP3CC, PEBP4, PDLIM2, SCARA3, DOCK5, SCARA5, FHIP2B, ENTPD4, PHYHIP, INTS10, LOXL2, TNFRSF10A, POLR3D, NUDT18, SLC25A37, ADRA1A, DOK2, ADAM7, SORBS3, CSGALNACT1, NPM2, CDCA2, PPP2R2A, STMN4, BIN3, STC1, DMTN, PIWIL2, LZTS1, NKX3-1, CHRNA2, BNIP3L, ADAM28, NKX2-6, PTK2B, ADAMDEC1, CCDC25, NEFM, TNFRSF10C, EGR3, EBF2, CCAR2, SLC18A1, CLU, ATP6V1B2, ESCO2, RHOBTB2, GFRA2, EPHX2, PBK, TNFRSF10D, HR, R3HCC1, GNRH1, TNFRSF10B, REEP4, LPL, XPO7, FGF17, PNMA2, CHMP7, SLC39A14

Column: Table_3.xlsx-del_3-16q22_3
Caption: Click here for additional data file
Genes (100): COX4I1, CHST4, CHST6, HSBP1, ZDHHC7, KLHL36, ZFP1, SYCE1L, ZNRF1, TXNL4B, HP, GLG1, PKD1L2, DHX38, HYDIN, ADAMTS18, ADAD2, GCSH, WFDC1, ZNF23, MARVELD3, MPHOSPH6, FOXF1, ADAT1, OSGIN1, KIAA0513, PKD1L3, C16orf95, MEAK7, HSDL1, MAF, CNTNAP4, ZNF19, IRF8, MLYCD, CMIP, CDH13, BCAR1, GAN, ZFHX3, TAT, HSD17B2, SLC38A8, CLEC18B, ATP2C2, CMC2, DHODH, ATMIN, MON1B, FOXL1, GINS2, COTL1, HPR, BCO1, CMTR2, CDYL2, PSMD7, TERF2IP, MTHFSD, PLCG2, MBTPS1, RFWD3, CTRB2, LDHD, CIBAR2, KARS1, CHST5, CLEC3A, CLMB, ATXN1L, DNAAF1, USP10, EMC8, TAF1C, CRISPLD2, GABARAPL2, FOXC2, PHLPP2, CALB2, WWOX, WDR59, CENPN, FA2H, ZNF821, KCNG4, AP1G1, PMFBP1, NECAB2, CFDP1, C16orf46, NUDT7, IST1, TMEM231, TMEM170A, MLKL, GSE1, VAT1L, SDR42E1, CTRB1, DYNLRB2

Column: Table_3.xlsx-del_3-5q13_2
Caption: Click here for additional data file
Genes (65): CDK7, MCCC2, PPWD1, MARVELD2, PTCD2, PIK3R1, IPO11, ADAMTS6, GTF2H2C, KGD4, FOXD1, TMEM171, CARTPT, TRAPPC13, NLN, TMEM174, OCLN, SREK1IP1, TAF9, SHISAL2B, FCHO2, ENC1, MAP1B, LRRC70, RGS7BP, CCNB1, SERF1A, GTF2H2C_2, ZNF366, MRPS27, NSA2, POLK, GCNT4, BDP1, CCDC125, ANKRA2, CD180, ARHGEF28, HTR1A, UTP15, GTF2H2, CENPK, SLC30A5, SERF1B, ANKRD31, SREK1, BTF3, TRIM23, FAM169A, SGTB, RNF180, CERT1, SMN2, TNPO1, NAIP, ERBIN, GFM2, HEXB, CWC27, MAST4, RAD17, POC5, SMN1, HMGCR, CENPH

Column: Table_3.xlsx-del_3-11q23_2
Caption: Click here for additional data file
Genes (17): NXPE1, NXPE4, ZBTB16, TMPRSS5, REXO2, NNMT, RBM7, ANKK1, ZW10, CLDN25, NXPE2, HTR3B, TTC12, USP28, HTR3A, DRD2, C11orf71

Column: Table_3.xlsx-del_3-3p13
Caption: Click here for additional data file
Genes (7): RYBP, MITF, GPR27, FOXP1, EIF4E3, PROK2, SHQ1

Column: Table_3.xlsx-del_3-13q22_1
Caption: Click here for additional data file
Genes (181): KCTD12, NEK5, WBP4, BIVM-ERCC5, TTL, DIS3, SERTM1, HS6ST3, SPRYD7, SMAD9, RNASEH2B, SUGT1, PCDH17, SUPT20H, ENOX1, ESD, DAOA, TNFSF11, ABCC4, SLITRK1, KCNRG, PRR20B, ZC3H13, METTL21C, CCDC70, POU4F1, SPRY2, FARP1, UFM1, DACH1, NALCN, RAP2A, CLN5, DNAJC15, CSNK1A1L, TSC22D1, SETDB2, NEK3, NUDT15, EBPL, TRPC4, UGGT2, FOXO1, GPR18, ELF1, SLC25A15, COMMD6, SERP2, GGACT, SLC25A30, PCDH8, DLEU7, TPP2, NHLRC3, LACC1, ERCC5, SOX21, PRR20C, MRPS31, SLC10A2, SUCLA2, KLF12, PROSER1, DGKH, HNRNPA1L2, DOCK9, STOML3, ARL11, GPC5, IPO5, CPB2, RNF113B, CYSLTR2, COG6, RCBTB2, CKAP2, VWA8, PIBF1, EXOSC8, KLF5, TM9SF2, KBTBD7, RGCC, RFXAP, MBNL2, GPR180, RBM26, CDADC1, OLFM4, KCTD4, LPAR6, MED4, EDNRB, ATP7B, UCHL3, LHFPL6, LMO7, KLHL1, SLAIN1, BORA, KPNA3, PCDH9, PCDH20, LRTM3, CAB39L, POGLUT2, TGDS, FNDC3A, CCDC122, DZIP1, DHRS12, PRR20A, SLITRK5, ERICH6B, NDFIP2, ITGBL1, ALG5, ZIC2, NUFIP1, SCEL, CLDN10, OXGR1, THSD1, DCT, WDFY2, BIVM, MZT1, PRR20D, MLNR, RB1, TBC1D4, ITM2B, GPALPP1, LCP1, SIAH3, SLITRK6, FBXL3, FAM124A, PHF11, CNMD, GTF2F2, SLC15A1, ZIC5, UTP14C, CBY2, MYCBP2, TEX30, FGF14, RCBTB1, FREM2, TRIM13, UBAC2, NAA16, PCCA, DNAJC3, DIAPH3, HTR2A, TPT1, MTRF1, COG3, OBI1, RUBCNL, GPR183, TMTC4, INTS6, PRR20E, FAM216B, CLYBL, SERPINE3, AKAP11, CCNA1, LRCH1, KBTBD6, GPC6, EPSTI1, STK24, VPS36, ALG11, TDRD3, POSTN, TMEM272

Column: Table_3.xlsx-del_3-1p36_23
Caption: Click here for additional data file
Genes (104): PRAMEF15, GPR153, PRAMEF7, PARK7, PRAMEF20, TNFRSF8, NOL9, CA6, MFN2, KCNAB2, MASP2, HES2, AADACL3, DNAJC11, MIIP, PGD, RPL22, ANGPTL7, PRAMEF12, RNF207, KLHL21, SPSB1, PER3, CLSTN1, NMNAT1, NPPA, SLC45A1, PEX14, KIAA2013, PRAMEF14, LRRC38, EXOSC10, ERRFI1, DISP3, CTNNBIP1, MTHFR, PRDM2, PRAMEF13, SRM, AADACL4, ESPN, CORT, CENPS-CORT, RERE, PRAMEF9, ZBTB48, PRAMEF17, TNFRSF25, PRAMEF4, CAMTA1, FBXO2, PLOD1, CIROZ, PRAMEF10, DHRS3, HNRNPCL1, UBIAD1, RBP7, UBE4B, ACOT7, TNFRSF9, AGTRAP, FBXO6, PDPN, ENO1, CASZ1, GPR157, PRAMEF18, PRAMEF5, DRAXIN, TNFRSF1B, PRAMEF2, THAP3, PRAMEF11, PRAMEF1, TAS1R1, PHF13, TMEM201, CFAP107, PRAMEF6, SLC2A5, KIF1B, HES3, VAMP3, CHD5, UTS2, VPS13D, LZIC, TARDBP, SLC25A33, MTOR, NPPB, FBXO44, MAD2L2, DFFA, PIK3CD, H6PD, PRAMEF22, PRAMEF19, SLC2A7, ICMT, CLCN6, PRAMEF8, PLEKHG5

Column: Table_3.xlsx-del_3-5q11_2
Caption: Click here for additional data file
Genes (38): PLPP1, FST, GZMA, DDX4, PELO, ITGA1, GZMK, DHX29, CDC20B, DEPDC1B, SMIM15, GPBP1, CCNO, ACTBL2, MCIDAS, ESM1, NDUFAF2, SLC38A9, SNX18, IL6ST, GPX8, GAPT, MAP3K1, IL31RA, SETD9, ANKRD55, PLK2, NDUFS4, MTREX, RAB3C, ITGA2, MOCS2, MIER3, ERCC8, ARL15, HSPB3, PDE4D, ELOVL7

Column: Table_3.xlsx-del_3-2q31_1
Caption: Click here for additional data file
Genes (172): SP5, NCKAP1, RND3, KIF5C, FSIP2, PSMD14, XIRP2, IFT70A, OLA1, MBD5, SP9, CYBRD1, TFPI, HOXD13, ATF2, QTMAN, BBS5, DLX1, NOSTRIN, DLX2, SCN2A, GAD1, UBE2E3, KCNH7, GULP1, RPRM, LRP2, SCN7A, GPR155, DYNC1I2, UPP2, ARL5A, PDE11A, METAP1D, G6PC2, NR4A2, ITPRID2, PDE1A, SCN1A, HOXD1, GCG, HOXD10, METTL8, DNAJC10, CHRNA1, PLA2R1, KLHL41, STK39, EVX2, PKP4, CALCRL, DPP4, NEUROD1, CCDC148, SCN3A, SSB, IFIH1, PLEKHA3, CCDC141, HOXD9, EPC2, RAPGEF4, ACVR1, TANK, SLC38A11, SPC25, SESTD1, FKBP7, GALNT5, PJVK, TTC21B, FASTKD1, PPIG, WDSUB1, TANC1, NEB, ITGB6, GPD2, RIF1, ERMN, CERS6, DUSP19, PDK1, FAP, CHN1, ARL6IP6, BAZ2B, CSRNP3, STAM2, COL5A2, ITGAV, HOXD8, ZSWIM2, SCRN3, ATP5MC3, SLC25A12, TBR1, LRP1B, ACVR1C, CYTIP, RBM43, ACVR2A, KLHL23, MMADHC, DHRS9, ITGA6, PPP1R1C, LYPD6B, KCNJ3, COBLL1, HOXD11, PRPF40A, SCN9A, LY75-CD302, CFAP210, CWC22, HOXD3, CERKL, PHOSPHO2, GRB14, CDCA7, RBM45, ZNF385B, NMI, B3GALT1, ARHGAP15, UBR3, COL3A1, KYNU, CACNB4, ZC3H15, GORASP2, LY75, MTX2, SLC4A10, FIGN, METTL5, HNRNPA3, HOXD12, FAM171B, SP3, MYO3B, TTN, WIPF1, RBMS1, ZEB2, GALNT3, CIRSR, DAPL1, HAT1, LYPD6, PHOSPHO2-KLHL23, OSBPL6, ITGA4, TLK1, DCAF17, CD302, ZNF804A, NUP35, NFE2L2, PRKRA, ORC4, GCA, ABCB11, GALNT13, FMNL2, HOXD4, AGPS, LNPK, FRZB, MAP3K20, TNFAIP6

Column: Table_3.xlsx-del_3-6q22_1
Caption: Click here for additional data file
Genes (173): MCM9, HDDC2, MCHR2, SNX14, RRAGD, AKIRIN2, SNAP91, RWDD2A, TPD52L1, HDAC2, DOP1A, ZNF292, PRDM1, LYRM2, SCML4, QRSL1, TRAPPC3L, SERINC1, AK9, SLC35A1, ASF1A, FBXL4, TSPYL4, SRSF12, ME1, RTN4IP1, CD164, CALHM4, PRSS35, WASF1, HACE1, SMPDL3A, SESN1, VGLL2, KLHL32, HTR1E, HINT3, CLVS2, ORC3, GJB7, FAXC, RPF2, BEND3, POU3F2, CDK19, FIG4, ARMC2, SLC35F1, METTL24, CEP57L1, BACH2, MARCKS, RWDD1, TBC1D32, NCOA7, SEC63, GTF3C6, MAP3K7, USP45, MANEA, HS3ST5, RFPL4B, FAM162B, NT5E, OSTM1, GPR63, PRDM13, NT5DC1, CYB5R4, UBE3D, KIAA0408, TSPYL1, NUS1, SLC60A2, SYNCRIP, TRAF3IP2, RNF217, LIN28B, C6orf163, GOPC, FHL5, RSPO3, GABRR1, ATG5, SOBP, HSF2, ROS1, ZBTB24, FAM229B, PGM3, GJA1, CENPW, SNX3, FABP7, UFL1, POPDC1, NDUFAF4, RARS2, RFX6, DDO, PDSS2, MICAL1, REV3L, FUT9, SMPD2, TPBG, DSE, RSPH4A, KPNA5, CDC40, AMD1, CEP162, PNRC1, CNR1, PTPRK, EPHA7, THEMIS, CFAP206, FOXO3, HEY2, ANKRD6, PM20D2, FRK, CEP85L, GABRR2, DCBLD1, FAM184A, RIPPLY2, TUBE1, PREP, SLC22A16, PLN, CCNC, POPDC3, PNISR, CCN6, TRDN, SIM1, ASCC3, TRMT11, LAMA4, GRIK2, MAN1A1, SPACA1, PPIL6, AFG1L, GJA10, C6orf58, ZUP1, MMS22L, COL10A1, SLC16A10, CALHM6, SMIM8, PKIB, RNGTT, GPR6, RNF146, CASP8AP2, CALHM5, GPRC6A, UBE2J1, MDN1, NR2E1, MRAP2, NKAIN2, MTRES1, FYN, CGA, TBX18, ECHDC1, MTCL3, COQ3
